Gene lists read by software from the paper's tables and supplementary files (Rummagene). Names were converted to human gene symbols, whatever the organism studied; row order is not kept.

Genes (16): C3 CCL21 F13A1 FOS HBA1 HBA2 HBB HP ITLN1 LYVE1 MGST1 PRG4 S100A8 S100A9 SLPI ZFP36
Column: v1.xml-Table_2-Gene_Symbol

Paper: PMC4333028
